Paper: PMC7836273
Source: Rummagene, which extracts columns of genes from supplementary tables. Genes are given as human symbols even where the study used another organism, and not in the table's order.

Column: JCB_202005102_TableS1.docx-0-Human
Caption: translation initiation factors that are thought to be involved in translational repression in SGs (**Table S1**)  lists Cdc28 targets in SGs  Click here for additional data file
Genes (14): ACO1 ATXN2 CAPRIN1 EEF1E1 EIF3G EIF4E EIF4G1 EIF5B HSPB1 LARP1B PPP2CB RPSA TBK1 YARS1
